Source: Rummagene, which extracts columns of genes from supplementary tables. Genes are given as human symbols even where the study used another organism, and not in the table's order.

Genes (300): ACOT8, ACSS2, ACTR5, ADA, ADIG, ADNP, ADRM1, AHCY, APCDD1L, ARFGAP1, ARFGEF2, ARFRP1, ASIP, ASXL1, ATP5F1E, ATP9A, AURKA, B4GALT5, BCAS1, BCAS4, BCL2L1, BHLHE23, BIRC7, BLCAP, BMP7, BPI, C20orf144, C20orf173, C20orf203, CABLES2, CASS4, CBFA2T2, CBLN4, CCN5, CD40, CDH22, CDH26, CDH4, CDK5RAP1, CEBPB, CEP250, CHD6, CHMP4B, CHRNA4, CIMIP1, COL20A1, COL9A3, COMMD7, COX4I2, CPNE1, CSE1L, CSTF1, CTCFL, CTNNBL1, CTSA, CTSZ, CYP24A1, DBNDD2, DDX27, DEFB115, DEFB116, DEFB118, DEFB119, DEFB121, DEFB123, DEFB124, DHX35, DIDO1, DLGAP4, DNAJC5, DNMT3B, DNTTIP1, DOK5, DPM1, DSN1, DUSP15, DYNLRB1, E2F1, EDEM2, EDN3, EEF1A2, EIF2S2, EIF6, ELMO2, EMILIN3, EPB41L1, ERGIC3, EYA2, FITM2, FOXS1, GATA5, GCNT7, GDAP1L1, GDF5, GGT7, GHRH, GMEB2, GNAS, GSS, GTSF1L, HCK, HM13, HNF4A, HRH3, ID1, IFT52, ITCH, JPH2, KCNB1, KCNG1, KCNK15, KCNQ2, KCNS1, KIAA1755, KIF3B, LAMA5, LBP, LIME1, LPIN3, LSM14B, MAFB, MANBAL, MAP1LC3A, MAPRE1, MATN4, MC3R, MMP24, MMP9, MOCS3, MYBL2, MYH7B, MYL9, MYLK2, MYT1, NCOA3, NCOA5, NCOA6, NDRG3, NECAB3, NEURL2, NFATC2, NFS1, NKAIN4, NNAT, NPBWR2, NPEPL1, NTSR1, OGFR, OPRL1, OSBPL2, PABPC1L, PARD6B, PCIF1, PCK1, PCMTD2, PDRG1, PEDS1, PEDS1-UBE2V1, PFDN4, PHACTR3, PHF20, PI3, PIGT, PIGU, PKIG, PLAGL2, PLCG1, PLTP, PMEPA1, POFUT1, PPDPF, PPP1R16B, PPP1R3D, PREX1, PROCR, PRPF6, PSMA7, PTGIS, PTK6, PTPN1, PTPRT, PXMP4, R3HDML, RAB22A, RAB5IF, RAE1, RALGAPB, RALY, RBL1, RBM12, RBM38, RBM39, RBPJL, REM1, RGS19, RIMS4, RNF114, ROMO1, RPN2, RPRD1B, RPS21, RTEL1, SACK1C, SACK1D, SALL4, SAMD10, SAMHD1, SCAND1, SDC4, SEMG1, SEMG2, SERINC3, SGK2, SLA2, SLC12A5, SLC13A3, SLC17A9, SLC2A10, SLC2A4RG, SLC32A1, SLC35H1, SLC9A8, SLCO4A1, SLPI, SNAI1, SNTA1, SNX21, SOX18, SPAG4, SPATA2, SPINT3, SPINT4, SPO11, SRC, SRMS, SS18L1, STAU1, STK4, STMN3, STX16, SULF2, SUN5, SYCP2, SYS1, TAF4, TCEA2, TCFL5, TFAP2C, TGIF2, TGM2, TM9SF4, TNFRSF6B, TNNC2, TOMM34, TOP1, TOX2, TP53INP2, TP53RK, TP53TG5, TPD52L2, TPX2, TRPC4AP, TSHZ2, TTLL9, TTPAL, TUBB1, UBE2C, UBE2V1, UCKL1, VAPB, VSTM2L, WFDC10A, WFDC10B, WFDC11, WFDC12, WFDC13, WFDC2, WFDC3, WFDC5, WFDC6, WFDC8, WFDC9, XKR7, YTHDF1, YWHAB, ZBP1, ZBTB46, ZFP64, ZGPAT, ZHX3, ZMYND8, ZNF217, ZNF334, ZNF335, ZNF341, ZNF512B, ZNF831, ZNFX1, ZSWIM1, ZSWIM3
Column: 41598_2018_24982_MOESM8_ESM.xls-Table_S7-Table_S7_Results_of_316_genes_located_on_20q11-20q13_33_from_differential_expression_analysis_of_AURKA-no-gain_vs_AURKA-gain_in_TCGA_CRC_samples
Caption: located on 20q11-20q13.33 are significantly deregulated in the same direction as AURKA (Supplementary Table **S7**)  Supplementary Table S7

Genes (257): ACOX2, ACVR1, ADORA2B, AGAP1, ANKRD37, ANP32A, ARFIP1, ARHGAP19, ARRDC4, ASAP2, ATF3, AURKA, B4GALT4, BHLHE41, BIK, BMI1, BNIP3L, BORCS8, BTBD7, BTBD9, BUB1, CABYR, CANX, CASP4, CAV1, CBX5, CDK6, CEACAM1, CFAP95, CHST15, CNIH3, COL6A1, COPZ1, CPOX, CTBP1, CTNNB1, CXCL1, CYP1B1, CYP2J2, CYP4V2, DAZAP2, DCBLD2, DDIT3, DDR1, DENND6A, DEPDC1, DEPDC1B, DICER1, DLG3, DNER, DOCK4, DRAXIN, DYRK2, EEPD1, EIF4EBP2, ELK3, EPDR1, ERI2, ETF1, FAM217B, FAM3C, FCGBP, FDFT1, FEZ2, FLRT3, FRAS1, GBP3, GCLM, GDA, GINS4, GMCL1, GNL3L, GOLGA6C, GOLT1B, GPCPD1, GPER1, GRB10, GXYLT2, H1-4, H2AC21, H2BC11, H2BC13, H2BC14, H2BC15, H2BC17, H2BC21, H2BC26, H2BC3, H2BC4, H2BC5, H2BC6, H2BC7, H2BC8, H2BC9, H3C4, H3C7, H4C5, HAT1, HAVCR2, HIPK1, HIPK3, HMGA2, HMGB3, HMMR, HSPA12A, IDNK, IL10, IL17RD, IL23A, INPP5D, KCND3, KCNJ5, KIF23, KLF11, KLHDC10, KLHL15, KRAS, KRTAP2-3, KTN1, LAMC1, LAMP2, LAMP3, LAT, LAT2, LOC102724334, LOXL2, LRCH1, LSM6, LYRM2, MAOA, MAP3K6, MARVELD2, MBNL1, MBOAT2, MELTF, MLF1, MMADHC, MORC3, MTF1, MTMR6, MX2, NAP1L1, NAPG, NDC80, NDRG4, NEDD4L, NEK9, NEO1, NPPC, NPTX2, NR1D1, NREP, NRG2, NRP2, NUFIP2, NUP98, OBI1, OSBPL5, P4HA2, PAFAH1B1, PAGE4, PCYOX1L, PDCD1, PDE2A, PDP1, PHAX, PHC3, PHLDA2, PKP3, PLAT, POLE3, PPP1CB, PPP1R3B, PPP2R1B, PPP2R3C, PPP3CA, PPP3R1, PPP6R3, PRR15, PTP4A1, PTPRJ, PTPRN2, RAB39B, RAC2, RACGAP1, RAP2C, RBM27, REEP5, RGL1, RHBDF2, RIN2, RLBP1, RNMT, RPS27L, RSBN1L, RUBCN, S100A3, SAR1B, SEC14L4, SEC23A, SESN3, SGO2, SH3D19, SLC11A2, SLC12A2, SLC16A1, SLC19A2, SLC22A23, SLC25A12, SLC25A24, SLC2A8, SLC39A8, SLK, SNTB1, SNX24, SNX4, SOCS2, SOX4, SOX9, SPA17, SPANXD, SRI, STING1, STK17B, STK38L, SWAP70, SYK, SYNE3, SYPL1, TANC1, TEAD1, TM4SF1, TMEM163, TMT1A, TNFRSF11B, TNIK, TP53I3, TRIM2, TSN, TSPAN5, TSPYL4, TXNIP, UBE2D1, USP36, VAT1L, VOPP1, VSIG10L, WIPI1, WNT5A, YBX2, ZBTB44, ZHX1, ZNF268, ZNF595, ZNF652, ZNF704, ZNF77
Column: 41598_2018_24982_MOESM2_ESM.xls-Table_S1-Unnamed_1
Caption: in SW480, 139 genes were upregulated and 153 downregulated (Fig. 1A and Supplementary Table **S1**)  Supplementary Table S1

Genes (259): ACOX2, ACVR1, ADORA2B, AGAP1, ANKRD37, ANP32A, ARFIP1, ARHGAP19, ARRDC4, ASAP2, ATF3, AURKA, B4GALT4, BHLHE41, BIK, BMI1, BNIP3L, BORCS8, BTBD7, BTBD9, BUB1, BUB1B, CABYR, CANX, CASP4, CAV1, CBX5, CDK6, CEACAM1, CFAP95, CHST15, CNIH3, COL6A1, COPZ1, CPOX, CTBP1, CTNNB1, CXCL1, CYP1B1, CYP2J2, CYP4V2, DAZAP2, DCBLD2, DDIT3, DDR1, DENND6A, DEPDC1, DEPDC1B, DICER1, DLG3, DNER, DOCK4, DRAXIN, DYRK2, EEPD1, EIF4EBP2, ELK3, EPDR1, ERI2, ETF1, FAM217B, FAM3C, FCGBP, FDFT1, FEZ2, FLRT3, FNDC3A, FRAS1, GBP3, GCLM, GDA, GINS4, GMCL1, GNL3L, GOLGA6C, GOLT1B, GPCPD1, GPER1, GRB10, GXYLT2, H1-4, H2AC19, H2AC21, H2BC11, H2BC12, H2BC13, H2BC14, H2BC15, H2BC17, H2BC21, H2BC26, H2BC3, H2BC5, H2BC9, H3C2, H3C4, H3C7, H4C5, HAT1, HAVCR2, HIPK1, HIPK3, HMGA2, HMGB3, HMMR, HSPA12A, IDNK, IL10, IL17RD, IL23A, INPP5D, KCND3, KCNJ5, KIF23, KLF11, KLHDC10, KLHL15, KRAS, KRTAP2-3, KTN1, LAMC1, LAMP2, LAMP3, LAT, LAT2, LOXL2, LRCH1, LSM6, LYRM2, MAOA, MAP3K6, MARVELD2, MBNL1, MBOAT2, MELTF, MLF1, MMADHC, MORC3, MTF1, MTMR6, MX2, NAP1L1, NAPG, NDC80, NDRG4, NEDD4L, NEK9, NEO1, NPPC, NPTX2, NR1D1, NREP, NRG2, NRP2, NUFIP2, NUP98, OBI1, OSBPL5, P4HA2, PAFAH1B1, PAGE4, PCYOX1L, PDCD1, PDE2A, PDP1, PHAX, PHC3, PHLDA2, PKP3, PLAT, POLE3, PPP1CB, PPP1R3B, PPP2R1B, PPP2R3C, PPP3CA, PPP3R1, PPP6R3, PRR15, PTP4A1, PTPRJ, PTPRN2, RAB39B, RAC2, RACGAP1, RAP2C, RBM27, REEP5, RGL1, RHBDF2, RIN2, RLBP1, RNMT, RPS27L, RSBN1L, RUBCN, S100A3, SAR1B, SCD, SEC14L4, SEC23A, SESN3, SGO2, SH3D19, SLC11A2, SLC12A2, SLC16A1, SLC19A2, SLC22A23, SLC25A12, SLC25A24, SLC2A8, SLC39A8, SLK, SNTB1, SNX24, SNX4, SOCS2, SOX4, SOX9, SPA17, SPANXD, SRI, STING1, STK17B, STK38L, SWAP70, SYK, SYNE3, SYPL1, TANC1, TEAD1, TM4SF1, TMEM163, TMT1A, TNFRSF11B, TNIK, TP53I3, TRIM2, TSN, TSPAN5, TSPYL4, TXNIP, UBE2D1, UBE2E3, USP36, VAT1L, VOPP1, VSIG10L, WIPI1, WNT5A, YBX2, ZBTB44, ZHX1, ZNF268, ZNF595, ZNF652, ZNF704, ZNF77
Column: 41598_2018_24982_MOESM2_ESM.xls-Table_S1-Unnamed_2
Caption: in SW480, 139 genes were upregulated and 153 downregulated (Fig. 1A and Supplementary Table **S1**)  Supplementary Table S1

Genes (48): ACOX2, ACVR1, ARHGAP19, ARRDC4, AURKA, B4GALT4, BIK, BORCS8, BUB1B, CANX, CDK6, DICER1, DYRK2, EIF4EBP2, FEZ2, GOLT1B, HMMR, IDNK, KLHL15, KRAS, KTN1, LAMC1, LAMP2, MARVELD2, MBNL1, MBOAT2, MTMR6, NRP2, NUP98, PHLDA2, PTP4A1, RACGAP1, REEP5, RPS27L, SH3D19, SLC12A2, SLC25A24, SNX24, SNX4, SPA17, STK17B, SYPL1, TM4SF1, TNFRSF11B, TP53I3, TSPYL4, UBE2D1, ZNF268
Column: 41598_2018_Article_24982.nxml--Gene_ID
Caption: Caco2. AURKA was the most differentially downregulated gene in both cell lines (p-value of **1**)  Genes significantly deregulated in both the Caco2 and SW480 cell lines under AURKA knockdown (n = 54)p-valueAURKAREEP5SLC12A2DICER1FEZ2KRASUBE2D1TM4SF1ACVR1MARVELD2BORCS8SLC25A24MBOAT2ACOX2TNFRSF11BNA*SNX24ANP32 ACANXTMX2P1B4GALT4SNX4TSPYL4PHLDA2TP53I3ARHGAP19LAMC1STK17BNRP2IDNKKTN1RACGAP1CDK6SPA17LINC00467BUB1BBIKSH3D19EIF4EBP2HMMRKLHL15DYRK2ZNF268NUP98MTMR6PTP4A1GOLT1BRPS27LMALAT1LAMP2SYPL1ARRDC4MBNL1

Genes (138): AADAC, AAGAB, ABCC9, ACOX2, ACSL1, ACVR1, ADARB1, AFP, AGPAT4, AGR3, AHR, ALB, AMFR, ANP32A, APOBEC2, ARHGAP19, ARL14, ARL4C, ARRDC4, ASCL2, AURKA, AXIN2, B4GALT4, BFSP1, BIK, BIRC3, BORCS8, CAB39L, CANX, CASK, CDK6, CDKN3, CEACAM6, CHD3, CNGA1, CRCT1, CXCL10, CYP4X1, CYRIB, DICER1, DUSP5, DYRK2, DZANK1, EIF1AX, EIF4EBP2, EMP1, ENO1, ERICH2, FEZ2, GCNT3, GFRAL, GJA1, GOLT1B, GPR82, HK2, HMMR, HSDL2, ICE1, IDNK, IFNGR1, ITGA9, KITLG, KLHL15, KRAS, KRTAP8-1, KTN1, LAMC1, LAMP2, LIPH, LMNB1, LTB, MARVELD2, MBD2, MBNL1, MBOAT2, METAP2, MGLL, MIXL1, MMD, MOBP, MTMR6, MYBPH, NCEH1, NRP2, NTN4, NUP98, PAQR8, PDCL, PDGFRA, PDZRN3, PHLDA2, PLAU, PLD1, PLEKHA6, PRKCA, PRND, PROCR, PTP4A1, QKI, RACGAP1, RAP1B, REEP5, RGS2, RPS27L, S100A14, SH2D4B, SH3D19, SH3PXD2A, SLC12A2, SLC25A24, SLC3A1, SLC7A5, SMOC2, SNX24, SNX4, SP5, SPA17, SQOR, STK17B, SYPL1, SYTL5, TDO2, TFF1, TM4SF1, TMEM109, TMEM123, TNFRSF11B, TOMM20L, TP53I3, TSPYL4, TTC7A, TTPAL, UBE2D1, VGLL3, VNN1, WDFY1, ZNF174, ZNF268
Column: 41598_2018_24982_MOESM3_ESM.xls-Table_S2-Unnamed_1
Caption: in Caco2, 73 genes were upregulated and 81 downregulated (Fig. 1B and Supplementary Table **S2**)  Supplementary Table S2

Genes (141): AADAC, AAGAB, ABCC9, ACOX2, ACSL1, ACVR1, ADARB1, AFP, AGPAT4, AGR3, AHR, ALB, AMFR, ANP32A, APOBEC2, ARHGAP19, ARL14, ARL4C, ARRDC4, ASCL2, AURKA, AXIN2, B4GALT4, BFSP1, BIK, BIRC3, BORCS8, BUB1B, CAB39L, CANX, CASK, CDK6, CDKN3, CEACAM6, CHD3, CNGA1, CRCT1, CXCL10, CYP4X1, CYRIB, DICER1, DUSP5, DYRK2, DZANK1, EIF1AX, EIF4EBP2, EMP1, ENO1, ERICH2, FEZ2, FNDC3A, GCNT3, GFRAL, GJA1, GOLT1B, GPR82, HK2, HMMR, HSDL2, ICE1, IDNK, IFNGR1, ITGA9, KITLG, KLHL15, KRAS, KRTAP8-1, KTN1, LAMC1, LAMP2, LIPH, LMNB1, LTB, MARVELD2, MBD2, MBNL1, MBOAT2, METAP2, MGLL, MIXL1, MMD, MOBP, MTMR6, MYBPH, NCEH1, NRP2, NTN4, NUP98, PAQR8, PDCL, PDGFRA, PDZRN3, PHLDA2, PLAU, PLD1, PLEKHA6, PRKCA, PRND, PROCR, PTP4A1, QKI, RACGAP1, RAP1B, REEP5, RFLNA, RGS2, RPS27L, S100A14, SH2D4B, SH3D19, SH3PXD2A, SLC12A2, SLC25A24, SLC3A1, SLC7A5, SMOC2, SNX24, SNX4, SP5, SPA17, SQOR, STK17B, SYPL1, SYTL5, TDO2, TFF1, TM4SF1, TMEM109, TMEM123, TNFRSF11B, TOMM20L, TP53I3, TSPYL4, TTC7A, TTPAL, UBE2D1, VGLL3, VNN1, WDFY1, ZNF174, ZNF268
Column: 41598_2018_24982_MOESM3_ESM.xls-Table_S2-Unnamed_2
Caption: in Caco2, 73 genes were upregulated and 81 downregulated (Fig. 1B and Supplementary Table **S2**)  Supplementary Table S2

Genes (30): AURKA, BUB1, CTNNB1, DDIT3, ELK3, H2BC13, H2BC15, H2BC21, H2BC7, HIPK3, HMMR, JUN, KRAS, LAT, LCK, MARVELD2, MBNL1, MORC3, NAP1L1, NEK9, NUP98, PAFAH1B1, REEP5, RPS27L, RPS3A, SLC11A2, SLC12A2, TNFRSF11B, TRIM2, UBE2D1
Column: 41598_2018_24982_MOESM4_ESM.xls-Table_S3-Table_S3_Genes_in_the_most_significantly_deregulated_gene_modules_using_Heinz_for_SW480_with_an_FDR_threshold_of_6_21e-4
Caption: differentially expressed nodes (15 up and 15 down; see Fig. 2A and Supplementary Table **S3**)  Supplementary Table S3

Genes (30): AURKA, BUB1, CTNNB1, DDIT3, ELK3, FNDC3A, H2BC13, H2BC15, H2BC21, HIPK3, HMMR, JUN, KRAS, LAT, LCK, MARVELD2, MBNL1, MORC3, NAP1L1, NEK9, NUP98, PAFAH1B1, REEP5, RPS27L, RPS3A, SLC11A2, SLC12A2, TNFRSF11B, TRIM2, UBE2D1
Column: 41598_2018_24982_MOESM4_ESM.xls-Table_S3-Unnamed_1
Caption: differentially expressed nodes (15 up and 15 down; see Fig. 2A and Supplementary Table **S3**)  Supplementary Table S3

Genes (1235): AACS, AAR2, ABAT, ABCA12, ABCA4, ABCC2, ABCC3, ABCC5, ABCC8, ABCD4, ABHD12, ABHD3, ABHD5, ABLIM1, ABO, ACADS, ACADVL, ACD, ACOT8, ACP3, ACRBP, ACSM1, ACSM3, ACTR3C, ACTR5, ADAM28, ADAM8, ADCY3, ADGRB2, ADGRF1, ADGRF3, ADGRG6, ADM, ADNP, ADNP2, ADRB1, ADRM1, ADSS1, ADTRP, AFAP1L2, AFG3L2, AGAP2, AGBL4, AGR2, AGR3, AGT, AIRE, AK7, AKAP3, AKAP5, ALAS1, ALDH1A2, ALDH1L1, ALDH3A1, ALDH6A1, ALOX5, AMH, AMOTL2, ANG, ANKFY1, ANKHD1-EIF4EBP3, ANKRD13B, ANKRD27, ANKRD45, ANO1, ANO7, ANO9, ANPEP, ANXA8, AOAH, APLF, APMAP, APOC2, APOM, AQP10, AQP3, AQP5, ARC, ARF6, ARFGAP1, ARFGEF2, ARFRP1, ARHGAP22, ARHGAP24, ARHGEF2, ARK2N, ARL11, ARMH1, ARSB, ARSJ, ARX, AS3MT, ASB13, ASCL2, ASGR1, ASIC3, ASPHD2, ASRGL1, ASTE1, ASTL, ASTN2, ASXL1, ATOH1, ATP1B1, ATP2A3, ATP5F1A, ATP5F1B, ATP5F1E, ATP8A1, ATP8B1, ATP9A, ATP9B, ATPAF2, AURKA, AVIL, B3GALT5, B3GNT6, B4GALNT2, B4GALT5, BANK1, BARX2, BBS4, BCAS1, BCL2L1, BCL2L14, BEND4, BIVM, BLCAP, BLVRA, BMX, BNIP3L, BRME1, BRSK2, C12orf57, C16orf54, C17orf78, C1orf198, C20orf204, C2CD4C, C2orf72, C3orf52, C4BPB, C8orf33, CA12, CA14, CA7, CA8, CABLES2, CABP7, CACNA1C, CACNA1D, CACNA2D2, CALB1, CALHM1, CALHM3, CAMK2N1, CAMKMT, CAMKV, CAMTA2, CANT1, CAPN10, CAPN9, CARD6, CASP7, CBFA2T2, CBFA2T3, CBLN1, CBR3, CCDC167, CCDC190, CCDC60, CCL26, CCL4L2, CCNB3, CCNJL, CCT6A, CD22, CD2BP2, CD69, CD70, CD79B, CDC16, CDC42EP1, CDC50B, CDH7, CDIPT, CDK5RAP1, CDK8, CDKN1A, CDX2, CEBPB, CEP192, CEP250, CEP76, CES1, CFAP210, CFAP73, CFD, CFDP1, CHD3, CHD6, CHMP1B, CHMP4B, CHN2, CHPT1, CHRFAM7A, CHRM1, CHRNB1, CHST5, CHST6, CIAO1, CIRBP, CKAP4, CLCA1, CLCA2, CLCN2, CLDN1, CLDN15, CLDN18, CLEC17A, CLINT1, CNDP2, CNOT12, CNR1, COBLL1, COL9A3, COLGALT2, COMMD6, COMMD7, COXFA4L2, CPAP, CPN1, CPNE1, CPNE7, CPT2, CRACD, CRAT, CREB3L1, CREB3L3, CRIP1, CRYM, CSE1L, CSF3R, CSNK2A2, CSTB, CSTF1, CTC1, CTNNBL1, CTSA, CTSE, CTSV, CUL4A, CUX1, CX3CL1, CXCL17, CXCR1, CXCR2, CXCR4, CXCR5, CXXC1, CYB5B, CYB5D2, CYP1A1, CYP4F3, CYTIP, DAG1, DAPK1, DAPP1, DBNDD2, DCAF13, DCUN1D2, DDAH2, DDB2, DDN, DDX19A, DDX19B, DDX27, DDX56, DEGS2, DENND2B, DGKA, DGLUCY, DHRS12, DHRS4, DHX34, DHX35, DIDO1, DIO3, DISC1, DKC1, DLEC1, DLGAP4, DLL1, DLST, DNAAF3, DNAH2, DNAJC15, DNAJC22, DNAJC5, DNASE1, DNM2, DNMT3B, DNTTIP1, DOC2B, DOCK5, DOCK8, DPM1, DRC9, DRD2, DRP2, DSN1, DTNBP1, DTX1, DUOX1, DUOXA2, DUSP10, DUSP15, DUSP4, DUSP6, DXO, DYNLRB1, DYNLT2, DYRK4, E2F1, E2F4, EBPL, ECM1, EDEM2, EDN2, EDNRA, EEF1AKMT1, EFNA5, EGLN3, EHHADH, EIF2S2, EIF6, ELAPOR1, ELMO2, ELP2, EML2, ENOSF1, ENTPD3, ENTPD6, ENTPD8, ENTREP1, EPB41L3, EPB41L4A, EPG5, EPHA10, EPHA4, EPHB6, EREG, ERGIC3, ERMAP, ERMN, ERN2, ETFA, ETFBKMT, ETNK2, ETV4, EXOSC5, F10, F11, F2RL2, F3, F7, FABP3, FAM114A1, FAM174B, FAM177B, FAM181B, FAM217B, FAM53A, FAM81A, FARP1, FAS, FBXO16, FBXO2, FCER2, FCGBP, FCRLA, FDXR, FECH, FER1L6, FERMT1, FFAR2, FFAR4, FGF11, FGFBP1, FGFR2, FGGY, FHL2, FITM2, FLII, FOS, FOXA1, FOXA3, FOXI1, FPR1, FRMPD2, FSCN1, FTL, FUT8, FXYD4, GABRP, GALK2, GALNT1, GALNT8, GALNTL6, GAS2L1, GATM, GCNT4, GCSAM, GDAP1L1, GDF10, GDPD5, GFI1, GGT7, GID8, GJB5, GJC2, GJC3, GLOD5, GMEB1, GMEB2, GNA14, GNA15, GNAS, GNE, GNG13, GNG4, GNPNAT1, GNPTAB, GOLGA6L1, GOLGA6L6, GPALPP1, GPAT2, GPATCH1, GPC3, GPR143, GPRC5D, GRAMD1B, GRHL1, GRIN1, GRIP2, GRPR, GSDMA, GSR, GSS, GSTZ1, GTF2F2, GTF2IRD1, GTF3A, GYG2, H1-2, HADHB, HELZ2, HEPACAM2, HES1, HES5, HID1, HIVEP3, HM13, HMSD, HNF4A, HOGA1, HOMEZ, HOXA2, HOXB2, HOXC6, HP, HPSE, HS1BP3, HS3ST1, HS6ST1, HSDL1, HSFX2, HSPA2, HSPA4L, HSPH1, HTR3C, HTR3E, HYAL1, IER5, IFI16, IFNE, IFRD1, IFT52, IGFALS, IGFL2, IKZF2, IL17RB, IL17REL, IL1A, IL1R2, IL1RN, IL27RA, IL34, IL37, IMPA2, IMPACT, INSM1, INSRR, IPCEF1, IPO5, IQCB1, IRAG2, ITCH, ITGB7, ITLN1, ITM2A, ITPKC, ITPRID1, IYD, JADE3, JAG1, JKAMP, KARS1, KBTBD6, KCNA6, KCNAB2, KCNJ15, KCNJ9, KCNK17, KCNK7, KCNN2, KCNQ4, KCTD1, KDELR3, KDM1B, KDM6B, KIF19, KIF1C, KIF3B, KIT, KLF2, KLF4, KLHDC7A, KLHL14, KLHL31, KLHL32, KLHL41, KLK1, KLK10, KLK11, KLK12, KLK13, KLK14, KLK15, KLK3, KPNA3, KRAS, KRT16, KRT5, KRT6B, KRT6C, KSR2, KYNU, L1TD1, L3MBTL1, LACTB, LCK, LCN15, LCN8, LDLRAD3, LEMD1, LGALS3BP, LGMN, LIF, LIMA1, LIME1, LIPH, LMO4, LNX2, LONRF3, LPIN1, LPIN3, LPO, LPXN, LRP10, LRP11, LRRC2, LRRC37A3, LRRC8A, LRRIQ4, LSM14B, LSMEM1, LTBP4, LUZP1, LY6D, LY6G6D, LY6G6F, LYZ, MAMSTR, MANBAL, MAOB, MAP1LC3A, MAP2K1, MAP3K5, MAP3K6, MAP7D2, MAPK13, MAPK8IP2, MAPRE1, MAPRE2, MB, MCEMP1, MCTP2, MCTS2, MCUR1, MDM2, MED11, MED30, MED4, MED9, METTL25, MIA, MIA2, MIMS1, MIMS2, MLPH, MMP24, MMP28, MOCOS, MOCS3, MOGAT3, MOSPD1, MPLKIP, MPP1, MPPE1, MPV17L, MRGBP, MRPL48, MRPS31, MS4A1, MT1E, MTCL2, MTG2, MTIF3, MTTP, MTUS2, MUC1, MUC2, MUC6, MYBL2, MYBPHL, MYC, MYCL, MYL12A, MYO1C, MYOF, MYRF, N4BP2L1, N4BP2L2, NAA16, NANP, NAPB, NAPG, NARS1, NAT1, NAT16, NCBP2, NCBP3, NCOA3, NCOA5, NCOA6, NDEL1, NDRG3, NECAB3, NECTIN4, NEDD9, NEFL, NEK3, NELFCD, NEU1, NEURL1, NEURL2, NFE2L3, NFS1, NIT2, NKX2-2, NLRX1, NMT2, NMUR2, NOD2, NOL4, NOL4L, NPEPL1, NPTN, NR4A2, NRAP, NRCAM, NRG4, NUDT6, NUDT7, NUFIP1, NUGGC, NUMB, NXF3, NXPH4, OGFR, ONECUT3, OR2W3, ORC3, OSBPL2, OSER1, OSR2, OTULINL, P2RX4, P4HB, PABPC1L, PACSIN2, PADI1, PADI3, PAFAH2, PAN3, PANK3, PARD6B, PARP4, PAX9, PCCB, PCED1B, PCID2, PCIF1, PCMTD2, PCSK1N, PCSK6, PCSK7, PCYOX1L, PDCD5, PDE10A, PDE4B, PDE4C, PDE4D, PDPK1, PDRG1, PDZD7, PEDS1, PFDN4, PFKP, PGAM1, PHACTR3, PHF20, PHF23, PHLDA1, PHLPP1, PIAS2, PIAS3, PIGT, PIGU, PIK3R3, PIPOX, PITPNM3, PKLR, PKM, PLA2G3, PLA2G4D, PLAGL2, PLCG1, PLCH1, PLCL2, PLEK2, PLEKHA4, PLEKHG3, PLK2, PLTP, PLXNB3, PM20D2, PMEPA1, PNPLA1, PNPLA3, POFUT1, POLG, POLR1D, POLR2A, POLR2C, POLR3B, POMP, POMT2, POU2AF1, POU2AF2, POU2AF3, POU2F3, POU5F1B, PPDPF, PPIP5K1, PPM1L, PPP1R13L, PPP1R3D, PPP4R1, PRAG1, PRDM8, PRELID3B, PROCR, PRODH, PROM2, PROSER1, PRPF6, PRR14, PRR15, PRSS21, PRSS8, PSMA7, PSME3IP1, PSPH, PSTPIP1, PTF1A, PTGDR, PTGER2, PTGR3, PTPN1, PUS10, PVR, PXMP4, PYGB, QPRT, QSOX1, R3HDML, RAB22A, RAB26, RAB27B, RAB3B, RAB5IF, RAE1, RAET1L, RALBP1, RALGAPB, RALY, RAMP1, RAP1GAP, RARRES1, RASD1, RASGRP1, RASL10B, RBBP8, RBFA, RBL1, RBM39, RCN1, RCOR1, REEP1, REG4, REP15, RET, RETNLB, RFC3, RFX6, RGN, RGS13, RHBDL2, RHBDL3, RHOBTB3, RHOH, RHOV, RIMS3, RIPOR2, RIPPLY3, RLN2, RMND5A, RNASE1, RNASEH2B, RNF114, RNF125, RNF145, RNF152, RNF6, RNMT, ROMO1, RP9, RPIA, RPL36AL, RPN2, RPP40, RPRD1B, RPS21, RSPH1, RSPO4, RTEL1, RTF2, S100A13, S100A4, S100A5, SACK1C, SALL4, SAMD10, SAP18, SAYSD1, SCAND1, SCG5, SCML1, SCML2, SCN5A, SCNN1A, SCO1, SDC4, SDHA, SDK2, SEH1L, SEMA3F, SEMA4B, SEMG1, SEPHS2, SERINC3, SERINC4, SERPINA1, SERPINA10, SERPINA3, SERPINB1, SERTAD4, SETD6, SETDB2, SFT2D3, SFTPA2, SGMS1, SGMS2, SGSM2, SGSM3, SH2D6, SH2D7, SH3GL2, SHF, SHISA9, SHROOM4, SIAE, SIAH1, SIDT1, SIDT2, SIX1, SKA3, SLAIN1, SLAMF6, SLAMF9, SLC11A1, SLC13A3, SLC16A2, SLC16A7, SLC16A8, SLC17A9, SLC18A1, SLC19A3, SLC1A2, SLC22A23, SLC22A3, SLC25A15, SLC25A26, SLC26A9, SLC28A3, SLC2A12, SLC2A4RG, SLC2A9, SLC30A2, SLC35H1, SLC36A4, SLC37A1, SLC38A11, SLC38A3, SLC5A6, SLC67A2, SLC6A14, SLC6A4, SLC6A6, SLC7A6, SLC7A6OS, SLC9A2, SLC9A4, SLC9A8, SLCO2A1, SLCO4A1, SLITRK6, SMAD2, SMAP2, SMCO4, SMIM14, SMYD5, SNAI3, SNPH, SNTA1, SNX21, SOCS6, SOWAHA, SOX21, SOX30, SPACA3, SPATA18, SPATA2, SPATA20, SPATA25, SPATA33, SPDEF, SPIB, SPIN3, SPINDOC, SPINK2, SPINK4, SPIRE2, SPON1, SPRED1, SPRR1A, SPRR1B, SPRR2A, SPRR2D, SPRR2E, SPRR3, SPRYD7, SPTLC3, SQOR, SRC, SRD5A3, SREBF1, SRL, SRSF6, SS18, SS18L1, SSTR1, SSUH2, ST3GAL4, ST6GAL1, ST6GALNAC1, ST6GALNAC2, STAMBP, STAP1, STARD13, STAU1, STIM2, STING1, STK4, STOX1, STRADA, STS, STX16, STYK1, SULF2, SULT1C3, SULT1C4, SUPT20H, SUPT7L, SUSD3, SUSD4, SYNGR1, SYNJ2BP, SYS1, SYT8, SYTL1, SYTL5, TACSTD2, TAF4, TANC2, TATDN3, TBC1D10A, TBX3, TC2N, TCFL5, TCL1A, TCN1, TENT4B, TENT5A, TENT5C, TEP1, TET2, TEX101, TFAP2A, TFAP4, TFDP2, TFF1, TFF2, TFF3, TGIF2, TIAM1, TIGD3, TIGD7, TIMM21, TLCD3A, TLDC2, TLE6, TLL2, TLR5, TLR6, TM4SF4, TM9SF4, TMC7, TMC8, TMCO4, TMED10, TMEM102, TMEM132B, TMEM163, TMEM185A, TMEM198, TMEM229B, TMEM243, TMEM252, TMEM254, TMEM263, TMEM41A, TMEM61, TMEM74B, TMEM92, TMOD2, TMTC2, TMTC4, TNFAIP8, TNFRSF11A, TNFRSF11B, TNFRSF13C, TNFSF13, TNFSF9, TNIK, TNNC2, TNNI2, TNNT1, TOB2, TOMM34, TOP1, TOX, TOX2, TOX3, TP53RK, TP63, TPD52L2, TPGS2, TPX2, TRAF3IP2, TRERF1, TRIB2, TRIL, TRIM16, TRIM58, TRIM7, TRIOBP, TRMT11, TRPC4AP, TRPM5, TRPV6, TSEN54, TSPAN1, TSPAN13, TSPAN14, TSPAN15, TSPAN6, TTC9, TTI1, TTLL9, TTPAL, TYMS, UBAC2, UBASH3B, UBE2C, UBE2V1, UCHL3, UCKL1, UCP2, UGDH, UGT2B15, UGT2B7, UGT8, ULBP2, UPF3A, UPK1B, UQCC1, USP14, USP27X, USP31, USP42, USP7, USPL1, UTP4, VANGL1, VAPA, VAPB, VAV3, VEPH1, VILL, VNN2, VPS18, VPS53, VSIG2, VSTM5, VTCN1, VWA3B, WDFY4, WDR35, WDR7, WDSUB1, WFDC2, WIF1, WNT7B, WWOX, XBP1, XPNPEP2, XPO4, XPO5, XYLB, YAE1, YTHDF1, YWHAB, ZBTB2, ZBTB7C, ZC3H12B, ZCCHC14, ZCCHC2, ZDHHC9, ZFP30, ZFP41, ZFP64, ZFTA, ZGPAT, ZHX3, ZMYM5, ZMYND10, ZMYND8, ZNF174, ZNF217, ZNF251, ZNF263, ZNF3, ZNF335, ZNF337, ZNF43, ZNF439, ZNF461, ZNF488, ZNF490, ZNF547, ZNF563, ZNF572, ZNF681, ZNF696, ZNF738, ZNF813, ZNF839, ZNF853, ZNFX1, ZSCAN25, ZSWIM1, ZSWIM3
Column: 41598_2018_24982_MOESM7_ESM.xls-Table_S6-Table_S6_Genes_significantly_deregulated_in_the_DEA_of_AURKA-no-gain_vs_AURKA-gain_in_TCGA_CRC_samples
Caption: of the adjusted p-value less than 10−5, 751 up and 557 down (Supplementary Table **S6**)  Supplementary Table S6

Genes (31): ACVR1, AFP, AHR, ALB, ARL14, ARL4C, AURKA, AXIN2, CANX, CDK6, CDKN3, CTNNB1, DUSP5, FOS, HMMR, KRAS, LMNB1, MBNL1, MBOAT2, MIXL1, NUP98, PDGFRA, PLD1, PRKCA, RAP1B, REEP5, RGS2, SP5, TDO2, TNFRSF11B, UBE2D1
Column: 41598_2018_24982_MOESM5_ESM.xls-Table_S4-Table_S4_Genes_in_the_most_significantly_deregulated_gene_modules_using_Heinz_for_Caco2_with_an_FDR_threshold_of_2_4e-4
Caption: differentially expressed nodes (13 up and 18 down; see Fig. 2B and Supplementary Table **S4**)  Supplementary Table S4

Genes (32): ACVR1, AFP, AHR, ALB, ARL14, ARL4C, AURKA, AXIN2, CANX, CDK6, CDKN3, CTNNB1, DUSP5, FNDC3A, FOS, HMMR, KRAS, LMNB1, MBNL1, MBOAT2, MIXL1, NUP98, PDGFRA, PLD1, PRKCA, RAP1B, REEP5, RGS2, SP5, TDO2, TNFRSF11B, UBE2D1
Column: 41598_2018_24982_MOESM5_ESM.xls-Table_S4-Unnamed_1
Caption: differentially expressed nodes (13 up and 18 down; see Fig. 2B and Supplementary Table **S4**)  Supplementary Table S4

Paper: PMC5951826
